Paper: PMC9715630 (part 1 of 3)
Source: Rummagene, which extracts columns of genes from supplementary tables. Genes are given as human symbols even where the study used another organism, and not in the table's order.

Column: 42003_2022_4255_MOESM4_ESM.xlsx-Supplementary_Table_1-Supplementary_Table_1_Marker_genes_of_19_distinct_cell_clusters
Caption: The publicly available datasets (GSE**1**)  Supplementary Data 1
Genes (267): ABCC9, ACE, ACKR1, ACTA2, ADIRF, AGT, AIF1, APOC1, APOD, APOE, AREG, ASPM, BANK1, BCL11A, BGN, BIRC3, BIRC5, BTG1, BTNL9, C11orf96, C1QA, C1QB, C1QC, C1R, CALCRL, CALD1, CAV1, CCDC102B, CCDC50, CCDC80, CCL2, CCL3, CCL3L1, CCL4, CCL4L2, CCL5, CCR7, CD14, CD1C, CD1E, CD2, CD247, CD36, CD37, CD3D, CD3E, CD48, CD52, CD69, CD7, CD74, CD79A, CD83, CDK1, CDKN3, CENPF, CENPM, CFD, CFH, CLDN5, CLEC10A, CLEC14A, CLEC4C, CLIC3, CLSPN, CLU, COL1A2, COX4I2, COXFA4L2, COXFA4L3, CPA3, CPE, CPVL, CST3, CST7, CSTB, CTSB, CTSD, CTSG, CTSL, CTSS, CTSW, CXCL12, CXCL8, CXCR4, CYTIP, DCN, DDIT4, DERL3, DSTN, DUSP2, EEF1B2, EZR, FABP4, FABP5, FBLN1, FCER1A, FCGR2B, FCN1, FGFBP2, FHL1, FRZB, FTH1, FTL, G0S2, GATA2, GJA4, GNG11, GNLY, GPAT3, GSN, GUCY1A1, GZMA, GZMB, GZMH, GZMK, H1-5, H2AZ1, H4C3, HDC, HERPUD1, HEY1, HLA-DMB, HLA-DPA1, HLA-DPB1, HLA-DQA1, HLA-DQA2, HLA-DQB1, HLA-DRA, HLA-DRB1, HLA-DRB5, HMGB1, HMGB2, HMGN2, HOPX, HPGD, HPGDS, ID1, IFI27, IFITM3, IFNG, IGFBP3, IGFBP4, IGFBP5, IGFBP6, IGFBP7, IL1B, IL1R2, IL32, IL33R, IL7R, IRF1, IRF4, IRF7, IRF8, ITM2C, JAML, JCHAIN, KIT, KLRB1, KLRC1, KLRD1, LAMP5, LDHB, LGALS2, LHFPL6, LILRA4, LTB, LTC4S, LUM, LYZ, MAP1A, MGP, MKI67, MNDA, MS4A1, MS4A2, MT-ATP6, MT-CO1, MT-CO2, MT-CO3, MT-CYB, MT-ND1, MT-ND2, MT-ND3, MT-ND4, MT-ND4L, MT-ND5, MYH11, MYL9, MZB1, NCOR2, NHERF2, NKG7, NUSAP1, PCLAF, PCOLCE, PECAM1, PGF, PKIB, PLAC8, PLAC9, PLAUR, PLCG2, PLD4, PLIN2, PLPP1, PLVAP, PODXL, PPP1R14A, PPP1R14B, PRF1, PTGDS, PTP4A3, PTTG1, RALGPS2, RAMP2, RAMP3, RGS5, RHEX, RNASE1, S100A12, S100A8, S100A9, SARAF, SAT1, SCT, SELENOP, SEMA3G, SFRP2, SLC18A2, SLPI, SMPD3, SOD3, SOX17, SOX18, SPARC, SPARCL1, SPIB, SPON2, SPP1, SRP14, STEAP4, STMN1, TAGLN, TCL1A, THY1, TM4SF1, TMEM178A, TOP2A, TPM1, TPM2, TPSAB1, TPSB2, TPX2, TSC22D3, TSPAN13, TUBA1B, TUBB, TYMS, UBE2C, VEGFC, VWA5A, VWF, XCL1, XCL2, ZFP36L2

Column: 42003_2022_4255_MOESM4_ESM.xlsx-Supplementary_Table_4-Supplementary_Table_4_Marker_genes_of_5_vascular_smooth_muscle_cell_sub-clusters
Caption: The publicly available datasets (GSE**1**)  Supplementary Data 1
Genes (2139): A1BG, A2M, AADAT, ABCA1, ABCA6, ABCC1, ABCC3, ABCC9, ABHD2, ABI3BP, ABL2, ABRACL, ACACA, ACAD10, ACADL, ACAN, ACAP1, ACAP3, ACCS, ACKR4, ACOT11, ACTA2, ACTB, ACTC1, ACTG2, ACTN1, ACTN4, ADAM33, ADAMTS1, ADAMTS10, ADAMTS3, ADAMTS4, ADAMTS6, ADAMTS7, ADAMTS9, ADAMTSL2, ADAMTSL3, ADAP2, ADARB1, ADCY2, ADCY3, ADCY5, ADCY6, ADCY7, ADGRA2, ADGRE5, ADGRF5, ADGRL1, ADGRL2, ADH1B, ADIRF, ADRA2A, ADRA2C, ADSS1, AEBP1, AGAP4, AGAP6, AGO2, AGO3, AGT, AGTR1, AHCTF1, AHI1, AHNAK, AHR, AIF1, AIF1L, AKAP1, AKAP10, AKAP11, AKAP13, AKAP6, AKAP9, AKNA, AKR1C1, AKR1C2, ALDH18A1, ALDH1A2, ALDH1B1, ALDH1L1, ALDH1L2, ALDH4A1, ALG10, ALG1L2, ALMS1, ALPK3, ALS2, AMD1, AMIGO2, AMMECR1, AMN1, AMOT, AMPH, ANGPT2, ANGPTL1, ANGPTL2, ANGPTL4, ANK2, ANK3, ANKH, ANKHD1, ANKRD11, ANKRD17, ANKRD29, ANKRD36, ANKRD36B, ANKRD36C, ANKRD42, ANKRD44, ANKRD50, ANKS1A, ANO1, ANPEP, ANTXR1, ANXA1, ANXA2, ANXA3, AOC3, AOX1, APBB1IP, APC, APCDD1, APOB, APOBEC3G, APOC1, APOD, APOE, APOL1, APOL3, APOL6, APOLD1, AQP1, AQP3, AR, ARC, AREG, ARFGEF1, ARFGEF2, ARG2, ARHGAP10, ARHGAP21, ARHGAP22, ARHGAP26, ARHGAP29, ARHGAP31, ARHGAP32, ARHGAP33, ARHGAP35, ARHGAP44, ARHGAP5, ARHGDIB, ARHGEF10, ARHGEF17, ARHGEF28, ARHGEF3, ARHGEF7, ARID1A, ARID1B, ARID3A, ARID3B, ARID5A, ARK2N, ARL10, ARL13B, ARL4A, ARL4C, ARL4D, ARMC5, ARSB, ART4, ARVCF, ASAP1, ASAP2, ASB2, ASB7, ASH2L, ATAD2B, ATF2, ATG16L1, ATG2A, ATG2B, ATM, ATOH8, ATP11C, ATP13A3, ATP1A2, ATP1B2, ATP1B3, ATP2A2, ATP2A3, ATP2B1, ATP2B4, ATP8A1, ATP8B1, ATP8B2, ATP9B, ATXN1, AUTS2, AVIL, AXL, AZIN2, B2M, B3GAT2, B4GALT1, BACH2, BAHCC1, BAHD1, BAIAP2, BAZ1B, BBS5, BCAR1, BCAS3, BCL2, BCL2L11, BCL3, BCL6, BCLAF3, BCR, BEND6, BEX2, BGN, BHLHE40, BICC1, BICD2, BIRC2, BIRC3, BIRC6, BKGD, BLTP1, BMAL1, BMPR1A, BMPR1B, BMPR2, BOC, BOD1L1, BRCA2, BRD10, BRD2, BRPF1, BRWD3, BST1, BST2, BTC, BTG1, BZW1, BZW2, C11orf96, C12orf75, C14orf132, C14orf180, C19orf44, C1GALT1, C1QA, C1QTNF1, C1QTNF7, C1R, C1RL, C1S, C1orf162, C1orf198, C2, C2CD5, C3, C4orf46, C5orf63, C7, CABP1, CACNA1C, CACNA1H, CACNB3, CADM4, CAMK2N1, CAMSAP2, CAP2, CAPG, CAPN15, CAPN7, CARD8, CASK, CASP3, CASP4, CASZ1, CATSPER2, CBLB, CBX4, CC2D1B, CCAR1, CCDC102B, CCDC14, CCDC142, CCDC144A, CCDC152, CCDC171, CCDC69, CCDC7, CCDC74A, CCDC80, CCDC9B, CCL19, CCL2, CCL21, CCL4, CCL4L2, CCL8, CCN2, CCN5, CCND1, CCNL1, CCNT1, CD109, CD14, CD163L1, CD200, CD248, CD36, CD37, CD59, CD68, CD74, CD83, CD9, CD93, CDC14A, CDC50B, CDH11, CDH13, CDH2, CDH6, CDK18, CDK6, CDKL5, CDR2L, CELF1, CEMIP2, CEP170, CEP170B, CEP250, CEP295, CEP43, CEP70, CEPT1, CES1, CES2, CFAP44, CFAP91, CFD, CFH, CFI, CFLAR, CGNL1, CGREF1, CHCHD10, CHD1, CHD3, CHD4, CHD6, CHD8, CHEK2, CHI3L2, CHIC2, CHML, CHPF, CHRDL1, CHST1, CHST15, CHST2, CHST3, CHSY1, CIMAP1B, CITED2, CKMT2, CKS2, CLCN7, CLDN12, CLDND2, CLEC11A, CLEC14A, CLEC2B, CLEC2D, CLHC1, CLIC5, CLK4, CLMN, CLMP, CLN6, CLSTN1, CLSTN3, CLUH, CMKLR1, CMTM4, CMTM7, CMTM8, CMTR2, CNKSR3, CNN1, CNNM2, CNOT12, CNTN1, CNTN4, CNTNAP1, CNTNAP3B, COBLL1, COL12A1, COL14A1, COL15A1, COL18A1, COL1A1, COL1A2, COL21A1, COL27A1, COL3A1, COL4A1, COL4A2, COL4A5, COL5A1, COL5A2, COL5A3, COL6A1, COL6A2, COL6A3, COL8A1, COL8A2, COLEC11, COLEC12, COLGALT1, COPA, CORO1A, CORO7, COTL1, COX18, COX4I2, COXFA4, COXFA4L2, CPEB1, CPLANE1, CPM, CPXM2, CRABP2, CREB3L2, CREB5, CREBZF, CREM, CRIM1, CRIP1, CRISPLD1, CRISPLD2, CRTAC1, CRTC1, CRYBG1, CRYBG3, CSDC2, CSF1, CSGALNACT1, CSNK1G1, CSPG4, CSRNP1, CSRP1, CSRP2, CST3, CTSB, CTSC, CTSK, CTSS, CTTNBP2, CUL9, CWF19L2, CXCR4, CYBA, CYFIP1, CYFIP2, CYGB, CYP1B1, CYSLTR1, CYTH1, CYTL1, DAAM1, DAAM2, DAB2IP, DACT3, DAG1, DBN1, DBNDD1, DBT, DCAF10, DCHS1, DCLK1, DCN, DCUN1D3, DDB2, DDHD1, DDI2, DDIT4, DDR2, DDX17, DDX31, DDX3X, DENND11, DENND1B, DENND3, DENND4A, DENND5A, DENND5B, DENND6B, DEPDC5, DEPP1, DEPTOR, DES, DGKD, DGKH, DGKZ, DHFR2, DHTKD1, DHX37, DIAPH1, DIAPH2, DICER1, DIO2, DIP2B, DKK3, DLC1, DLG2, DLX2, DMD, DMKN, DMTF1, DMXL1, DMXL2, DNAAF9, DNAJA1, DNAJB1, DNAJB9, DNAJC14, DNAL1, DNASE1, DNMBP, DOCK1, DOCK4, DOCK6, DOCK8, DOCK9, DOK6, DONSON, DPP7, DPY19L3, DPY19L4, DPYD, DPYSL3, DRAM1, DRC12, DRC9, DST, DSTN, DUSP1, DUSP14, DUSP16, DUSP18, DUSP2, DUSP26, DUSP3, DUSP5, DUSP6, DYNC2H1, DYRK1A, ECE1, ECM1, ECPAS, EDA, EDNRB, EEF1G, EFCAB13, EFEMP1, EFHD2, EFNA1, EFNB1, EGFL7, EGFR, EGLN3, EGR3, EIF2AK3, EIF4G1, ELK3, ELMO2, ELN, ELOVL6, ELP1, ELP2, EMB, EMILIN1, EMILIN2, EML1, EML3, EML4, EMP1, EMP3, EMX2, ENAH, ENC1, ENGASE, ENPEP, ENPP4, ENTPD1, ENTPD4, ENTPD6, EP300, EPAS1, EPB41, EPB41L1, EPHA3, EPHB2, EPHX1, EPS8, ERBB4, ERBIN, ERCC6, ERF, ERMAP, ERRFI1, ERV3-1, ETFBKMT, ETS1, EVL, EXO5, EZR, F2R, F3, F8, FABP3, FADS2, FAM107A, FAM107B, FAM117B, FAM13B, FAM13C, FAM162B, FAM167B, FAM217B, FAM222B, FAM3B, FAM3C, FAM76B, FANCE, FANCG, FAP, FAR1, FARP2, FASN, FAT1, FAT3, FAT4, FBLN1, FBLN2, FBN1, FBRS, FBXL20, FBXL22, FBXL7, FBXO2, FBXO31, FBXO32, FCGR2A, FERRY3, FGD5, FGF14, FGF7, FGFR1, FGL2, FHIP1B, FHIP2A, FHIP2B, FHL1, FHL2, FHL3, FHL5, FHOD1, FIBIN, FIGN, FITM2, FIZ1, FJX1, FKBP10, FKBP11, FKBP15, FKBP5, FLNA, FLNB, FLNC, FLRT2, FMNL3, FMO3, FMOD, FN1, FNBP1, FNDC1, FNDC3B, FNDC5, FNIP2, FOXL1, FOXN2, FOXN3, FOXO3, FOXS1, FREM1, FRK, FRMD3, FRMD4B, FRY, FRYL, FRZB, FSCN1, FSTL1, FTL, FXR2, FXYD5, FXYD6, FYN, FZD4, FZD7, G0S2, GAB3, GABARAPL1, GABBR1, GABRE, GADD45B, GADD45G, GALNT10, GALNT15, GANC, GAP43, GAPDH, GARRE1, GAS7, GASK1B, GATA2, GATM, GBA2, GBP1, GBP2, GBP4, GCC2, GCNT2, GDAP1, GDPD5, GEN1, GGA3, GGT5, GIN1, GIT1, GJA4, GJC1, GK, GK5, GKAP1, GLG1, GLI1, GLRX, GLS, GMDS, GMFG, GNG11, GNS, GOLGA3, GOLGA6L4, GOLGA8B, GOLGB1, GOLM1, GORASP1, GPAM, GPATCH2, GPATCH2L, GPC1, GPC6, GPD2, GPHN, GPM6B, GPNMB, GPR107, GPR135, GPR153, GPR183, GPR20, GPR4, GPRASP1, GPRC5A, GPRC5B, GPRC5C, GPRIN3, GPSM3, GPX8, GRAMD1C, GRAMD2B, GRB10, GRIA2, GRK5, GRPEL2, GSN, GSTM5, GTF2B, GUCY1B1, GVQW3, GZF1, H1-2, H1-3, H3C1, HAGHL, HAPLN3, HAUS2, HCLS1, HDAC4, HDAC6, HDAC7, HDX, HEATR5A, HEATR5B, HECTD1, HECTD4, HEG1, HELB, HELZ2, HERC1, HERC2, HERC4, HES1, HES4, HFE, HGSNAT, HHIPL1, HIC1, HIF1A, HIF3A, HIGD1B, HIP1, HLA-A, HLA-B, HLA-DPA1, HLA-DPB1, HLA-DQB1, HLA-DRA, HLA-DRB1, HLA-DRB5, HLA-E, HLA-F, HLF, HMCN1, HMOX1, HNRNPU, HOMER3, HOMEZ, HOPX, HRCT1, HRH1, HRH2, HSD11B1, HSD17B14, HSP90B1, HSPA1A, HSPA1B, HSPA2, HSPA6, HSPB6, HSPG2, HSPH1, HTR2B, HTRA1, HYCC1, HYCC2, IBTK, ICAM1, ID2, ID3, IER3, IFI16, IFI27, IFI44L, IFI6, IFIT1, IFIT2, IFIT3, IFITM1, IFITM2, IFITM3, IFRD1, IFT172, IFT81, IGF1, IGF1R, IGF2R, IGFBP3, IGFBP4, IGFBP6, IGIP, IKZF2, IL15RA, IL17D, IL18BP, IL1R1, IL32, IL34, IL4R, IL6R, INO80D, INPP4B, INPP5B, INPP5E, INPPL1, INSR, INTS15, INTS2, INTS3, INTS6L, INTS8, INTS9, IPO9, IRAG1, IRF1, IRF7, ISG15, ISG20, ISLR, ISM1, ISYNA1, ITGA1, ITGA10, ITGA11, ITGA2, ITGA4, ITGA5, ITGA6, ITGA8, ITGAV, ITGBL1, ITIH5, ITM2A, ITM2B, ITM2C, ITPR1, ITPR2, ITPR3, JADE1, JADE2, JAG1, JAK2, JAK3, JARID2, JCAD, JPH2, JUNB, JUND, KALRN, KANTR, KAT2A, KATNBL1, KBTBD7, KCNAB1, KCNC4, KCNE4, KCNJ8, KCNK15, KCNK6, KCNMA1, KCNT2, KCTD13, KCTD7, KDELR2, KDELR3, KDM3A, KDM4C, KDM5A, KDM5D, KHDC4, KIAA0040, KIAA0319L, KIAA0753, KIAA1614, KIAA1671, KIF13A, KIF20B, KIF27, KIN, KIRREL1, KLF2, KLF4, KLF6, KLF8, KLHDC10, KLHL15, KLHL2, KLHL23, KLHL30, KMT2D, KPNA2, KPNA6, KPTN, KRT8, LAGE3, LAMA2, LAMA3, LAMA4, LAMA5, LAMB1, LAMB2, LAMC1, LAP3, LARP1B, LARP4B, LAT, LATS1, LBH, LCAT, LCMT2, LCOR, LDAF1, LDB2, LDHA, LDLR, LDOC1, LEFTY2, LFNG, LGALS3BP, LGALSL, LGI1, LGI2, LGR6, LHFPL6, LIFR, LIMA1, LIMD2, LIMS2, LIN52, LIN7A, LINGO1, LMCD1, LMNA, LMO2, LMO3, LMO4, LMO7, LMOD1, LNX2, LOC102724594, LONRF2, LOX, LPGAT1, LPP, LRBA, LRIG2, LRMDA, LRP1, LRRC17, LRRC37A2, LRRC8C, LRRK2, LRSAM1, LSAMP, LSM11, LSP1, LTBP1, LTBP2, LTBP3, LTBP4, LTC4S, LUC7L, LUC7L3, LUM, LY6E, LYL1, MACF1, MADD, MAF, MAGI1, MAGIX, MAL, MALL, MAMDC2, MAML2, MAN1A1, MAN2A1, MAN2C1, MAP2, MAP3K1, MAP3K10, MAP3K11, MAP3K14, MAP3K6, MAP3K7CL, MAP3K8, MAP4K4, MAPK8IP3, MAPKAPK2, MARCKS, MARCKSL1, MARF1, MARK3, MAST2, MAT2A, MATCAP1, MATN2, MBNL1, MBNL3, MBP, MBTPS2, MCAM, MCL1, MCUB, MDFIC, MDK, MDM4, MDN1, MED13, MED24, MEDAG, MEF2C, MEGF6, MEGF8, MEGF9, MEMO1, MEOX2, METTL8, MFAP4, MGA, MGAT4A, MGAT4C, MGLL, MGP, MGST1, MIB1, MICAL1, MICAL3, MID1, MIDN, MIER3, MILR1, MINK1, MIOS, MKLN1, MLH3, MLKL, MLXIP, MMP11, MMP19, MMP2, MMP23B, MMS19, MN1, MNT, MON1B, MON2, MOV10, MPP2, MPPED2, MRAP2, MRC2, MSANTD4, MSC, MSX1, MT-ATP6, MT-CO1, MT-CO2, MT-CO3, MT-CYB, MT-ND1, MT-ND2, MT-ND3, MT-ND4, MT-ND4L, MT-ND5, MT-ND6, MT1A, MT1E, MT1F, MT1G, MT1M, MT2A, MTCL2, MTHFD2, MTMR9, MTR, MTSS1, MUC1, MX1, MX2, MXRA5, MYBL1, MYC, MYCBP2, MYEF2, MYH10, MYH11, MYH9, MYL6, MYL9, MYLIP, MYO10, MYO1B, MYO9A, MYOCD, MYSM1, NABP1, NACC2, NAIP, NAMPT, NAPB, NATD1, NAV1, NAV2, NBL1, NBPF11, NBPF14, NBPF26, NBPF9, NCBP1, NCOA1, NCOA7, NCOR2, NCS1, NDC1, NDC80, NDE1, NDRG2, NEDD9, NEK8, NEMP1, NEO1, NES, NET1, NEXN, NF1, NFASC, NFATC1, NFATC2, NFATC2IP, NFATC4, NFKBIA, NFKBID, NFKBIZ, NGFR, NHLRC2, NHLRC3, NHLRC4, NHSL1, NIBAN1, NIBAN2, NICOL1, NIN, NINL, NIPAL2, NIPAL3, NIPBL, NISCH, NKAPL, NKTR, NLGN1, NLGN4Y, NLN, NLRC5, NME5, NNMT, NNT, NOL4L, NOL6, NOL9, NOLC1, NOS1AP, NOTCH1, NOTCH2, NOTCH3, NOVA1, NPC2, NPIPB5, NPR2, NQO1, NR4A1, NR4A2, NRARP, NRGN, NRIP2, NRP2, NSRP1, NSUN2, NSUN4, NT5DC2, NTF3, NTN1, NTRK3, NUCB2, NUDT10, NUDT4, NUMBL, NXF1, NXNL2, OAF, OAS1, OAZ2, OBSL1, ODF2L, OGA, OLFM1, OLFML2A, OLFML3, OMD, ORAI2, OSBPL6, OSMR, OTUD6B, OTULINL, P2RY1, P2RY14, PABPC4L, PACS1, PACSIN2, PAG1, PALMD, PAMR1, PANX1, PAOX, PAPLN, PARD6B, PARM1, PARP14, PARP9, PATJ, PATZ1, PAXIP1, PCDH1, PCDH11X, PCDH7, PCDHB11, PCDHB14, PCDHB15, PCDHB16, PCDHGA12, PCF11, PCNT, PCNX1, PCNX4, PCOLCE, PCOLCE2, PCYT2, PDCD11, PDE3B, PDE4A, PDE4B, PDE4D, PDE4DIP, PDE5A, PDE7A, PDGFA, PDGFB, PDGFD, PDGFRA, PDGFRB, PDGFRL, PDK4, PDLIM7, PDZRN4, PEAK1, PEBP4, PECAM1, PER1, PER3, PFKFB3, PGAM2, PGAP1, PGF, PGM2L1, PGR, PHACTR1, PHIP, PHKA1, PHKB, PHLDA1, PHLDA2, PHLDB1, PHLDB2, PHLPP1, PHLPP2, PHTF2, PIDD1, PIEZO1, PIEZO2, PIGG, PIGN, PIK3C2B, PIK3IP1, PIK3R1, PILRB, PIM1, PIM2, PJVK, PKD1, PKD2, PKDCC, PKP4, PLA2G2A, PLA2G5, PLA2G6, PLA2G7, PLA2R1, PLAAT4, PLAC9, PLAGL1, PLAT, PLAU, PLAUR, PLBD1, PLCB1, PLCB3, PLCB4, PLCE1, PLCG1, PLCG2, PLCXD3, PLD1, PLEC, PLEKHB1, PLEKHG2, PLEKHG3, PLEKHM1, PLEKHO1, PLEKHO2, PLIN2, PLK2, PLK3, PLN, PLOD2, PLPP1, PLSCR1, PLTP, PLXDC1, PLXDC2, PLXNA1, PLXNA2, PLXNA3, PLXNB1, PMEPA1, PMP22, PNISR, PNMA2, PNP, PNPO, PNPT1, PODNL1, PODXL, POGZ, POLE, POLR3E, POPDC1, POSTN, POU2F1, PPA1, PPARA, PPARG, PPIC, PPIF, PPIP5K2, PPM1L, PPP1R10, PPP1R12B, PPP1R13B, PPP1R14A, PPP1R15A, PPP1R1A, PPP1R3B, PPP1R8, PPP1R9B, PPP3CA, PPP6R1, PRDM1, PRDM10, PRDM6, PRELP, PREX2, PRH1, PRKCH, PRKD2, PRKG1, PRKRIP1, PRKX, PROCR, PROSER1, PRP4K, PRPF8, PRR14L, PRR15, PRR5L, PRRC2A, PRRC2B, PRRT2, PRRX2, PRSS23, PRTFDC1, PRUNE2, PRXL2A, PSAP, PSMB8, PSMB9, PSME2, PTBP3, PTCD1, PTCD3, PTCH1, PTGDR, PTGER2, PTGER4, PTGFRN, PTGIR, PTGIS, PTGS2, PTH1R, PTHLH, PTN, PTP4A3, PTPRC, PTPRD, PTPRE, PTPRG, PTPRN2, PTTG1, PTX3, PUM1, PUM2, PURB, PWWP2B, PXN, PYCARD, PYCR1, PYHIN1, QPRT, QTGAL, RAB13, RAB3GAP2, RABGAP1, RAD51D, RAD54L2, RAI1, RALGAPA1, RALGAPA2, RALGAPB, RAMP1, RAMP3, RANBP3L, RAPH1, RARRES1, RASA4, RASD1, RASSF3, RASSF5, RBAK, RBM12, RBM12B, RBM15, RBM33, RBM38, RBM5, RBM6, RBMS2, RBMS3, RBP7, RBPMS, RCC2, RCN3, RECK, REL, RELB, RELL1, RELT, REM1, RERGL, RESF1, RETREG1, RETSAT, REV1, REV3L, RFESD, RFTN1, RFX2, RFX3, RGCC, RGL1, RGL3, RGS11, RGS14, RGS16, RGS2, RGS3, RGS5, RGS7BP, RHOF, RIC1, RIC3, RIF1, RIOK3, RIPOR2, RLIM, RNASET2, RND3, RNF141, RNF149, RNF152, RNF19A, RNF207, RNF213, RNMT, RNPC3, ROBO2, ROBO3, RORA, RORB, RP9, RPGRIP1L, RPL13, RPL32, RPLP0, RPLP1, RPS12, RPS14, RPS19, RPS27, RPS3, RPS4Y1, RREB1, RSRP1, RTN1, RUFY3, RUNX1, S100A10, S100A11, S100A13, S100A3, S100A4, S100A8, SACS, SAMD11, SAMD14, SAMD9L, SAMHD1, SASS6, SATB2, SBF2, SBSPON, SCRG1, SCRIB, SCUBE3, SCX, SDK1, SEC14L2, SEC24C, SEC61A1, SELENON, SELENOP, SELENOW, SEMA3B, SEMA3C, SEMA4B, SEMA4D, SEMA5A, SEMA6D, SERHL2, SERPINB9, SERPINE1, SERPINE2, SERPINF1, SERPINH1, SERTAD1, SETBP1, SETD1A, SETD1B, SETD2, SETD3, SETD4, SETD5, SETX, SFI1, SFRP1, SFRP2, SFRP4, SFT2D2, SGCD, SGCG, SGIP1, SGK1, SGPL1, SGSM1, SGSM2, SH2B3, SH2D4A, SH3BGR, SH3BGRL3, SH3KBP1, SH3PXD2A, SHE, SHISA3, SHPRH, SIK2, SIPA1L1, SIX1, SKAP2, SKI, SKIC2, SLC12A2, SLC12A9, SLC16A9, SLC1A4, SLC20A1, SLC24A3, SLC25A27, SLC26A2, SLC26A4, SLC26A6, SLC27A1, SLC29A1, SLC2A3, SLC30A1, SLC30A7, SLC31A2, SLC38A1, SLC38A2, SLC38A5, SLC38A6, SLC39A14, SLC41A2, SLC4A7, SLC5A3, SLC7A1, SLC7A2, SLC7A8, SLC8B1, SLC9A8, SLC9A9, SLCO1C1, SLCO3A1, SLCO5A1, SLFN5, SLIT2, SLIT3, SLITRK4, SLK, SMAP2, SMARCC1, SMARCD3, SMC4, SMC5, SMC6, SMCHD1, SMG1, SMIM1, SMOC1, SMOC2, SMTN, SNAI1, SNAPC1, SNCG, SNED1, SNTB2, SNX30, SOCS1, SOCS2, SOCS3, SOD2, SOD3, SORL1, SORT1, SOX13, SOX4, SOX9, SP110, SPARC, SPARCL1, SPATA13, SPECC1L, SPEG, SPEN, SPHK1, SPICE1, SPIN4, SPINT2, SPRED1, SPRY1, SPRY4, SPSB1, SREBF1, SREBF2, SRGN, SRPX2, SS18L1, SSC5D, SSTR2, ST3GAL1, ST3GAL5, ST3GAL6, ST6GAL2, STAMBPL1, STARD9, STAT2, STAT6, STEAP1, STEAP4, STIM1, STK11IP, STK17A, STK17B, STK26, STK38, STK4, STRADA, STS, STX16, STXBP5, STXBP6, SUGCT, SUGP2, SULF1, SULT1C4, SUN2, SUPV3L1, SUSD3, SUSD5, SV2A, SVIL, SYBU, SYNE1, SYNE3, SYNGR1, SYNJ1, SYNM, SYT11, SZT2, TAF3, TAGLN, TAGLN2, TANC2, TAP1, TAP2, TBC1D16, TBC1D2, TBC1D22B, TBC1D4, TBC1D9, TBCC, TBCCD1, TBL1X, TBX2, TC2N, TCAIM, TCEAL1, TCEAL2, TCEAL3, TCEAL4, TCEAL5, TCEAL6, TCEAL7, TCEANC2, TCF20, TCF7L1, TCF7L2, TECPR1, TENT4A, TENT5A, TENT5C, TEP1, TESC, TET2, TEX2, TFPI, TFPI2, TGFB3, TGFBI, TGFBR1, TGFBR2, TGFBR3, TGIF2, THAP9, THBD, THBS1, THBS2, THRB, THY1, TIA1, TIAM2, TIMP1, TINAGL1, TIPARP, TKT, TLE4, TLN2, TLNRD1, TLR1, TLR4, TM4SF1, TMC6, TMED8, TMEM100, TMEM108, TMEM130, TMEM154, TMEM161B, TMEM168, TMEM181, TMEM192, TMEM204, TMEM245, TMEM260, TMEM268, TMEM35A, TMEM38A, TMEM44, TMEM63A, TMEM71, TMEM91, TMSB10, TMSB15B, TMSB4X, TMT1A, TMTC1, TNC, TNFAIP2, TNFAIP3, TNFAIP6, TNFAIP8, TNFRSF10D, TNFRSF14, TNFRSF1B, TNFSF10, TNFSF13B, TNFSF14, TNK2, TNNC1, TNPO2, TNRC6A, TNRC6B, TNRC6C, TNS1, TNXB, TOB1, TOM1L2, TOPORS, TOX2, TP53I11, TP53INP2, TPCN1, TPCN2, TPD52L1, TPM1, TPM2, TPM3, TPP1, TPPP3, TPST2, TRAK1, TRAM2, TRANK1, TRIM22, TRIM38, TRIM56, TRIM73, TRIP11, TRMT10A, TRPC4, TRPS1, TSC22D1, TSC22D3, TSGA10, TSLP, TSPYL4, TTBK2, TTC13, TTI1, TTLL3, TTLL7, TUBA1B, TUBA1C, TUBA4A, TUBGCP5, TUBGCP6, TXLNB, TXLNG, TXNDC16, TXNIP, TYMP, UACA, UAP1, UBA7, UBAP2, UBE3D, UBR1, UBR4, UCP2, UGCG, ULK1, UNC13B, UNC5B, UQCC1, URB1, USP20, USP32, USP34, USP37, USP38, USP42, USP44, USP47, USP8, UTP20, UTRN, UVSSA, VAMP5, VAMP8, VCAM1, VCAN, VCL, VEGFA, VIPR1, VMP1, VPS13A, VPS13D, VPS53, VRK1, VSIR, VSTM4, VWA8, WARS1, WASHC4, WBP1L, WBP4, WDCP, WDFY2, WDFY3, WDR24, WDR26, WDR35, WDR4, WDR59, WDR82, WDR90, WEE1, WFDC1, WFS1, WIPF1, WNK1, WNT2B, WSB1, WWC3, WWP1, WWTR1, XAF1, XRCC4, XYLT1, YEATS2, YTHDC2, ZBED5, ZBTB1, ZBTB10, ZBTB16, ZBTB20, ZBTB3, ZBTB34, ZBTB37, ZBTB4, ZBTB46, ZBTB5, ZC3H6, ZC3HAV1, ZDBF2, ZDHHC13, ZDHHC7, ZFAND4, ZFC3H1, ZFHX3, ZFP36, ZFP36L1, ZFP36L2, ZFPM2, ZFTA, ZFYVE16, ZFYVE26, ZMAT1, ZMAT3, ZMIZ1, ZMIZ2, ZMYM2, ZNF10, ZNF117, ZNF141, ZNF142, ZNF148, ZNF217, ZNF235, ZNF253, ZNF26, ZNF266, ZNF267, ZNF268, ZNF282, ZNF292, ZNF316, ZNF326, ZNF385A, ZNF385D, ZNF395, ZNF419, ZNF430, ZNF432, ZNF442, ZNF468, ZNF471, ZNF490, ZNF500, ZNF502, ZNF514, ZNF518A, ZNF549, ZNF571, ZNF605, ZNF606, ZNF611, ZNF618, ZNF621, ZNF638, ZNF660, ZNF678, ZNF70, ZNF701, ZNF703, ZNF728, ZNF736, ZNF75D, ZNF780B, ZNF783, ZNF793, ZNF814, ZNF816-ZNF321P, ZNF83, ZNF865, ZNF891, ZNF91, ZNFX1, ZNRF3, ZSWIM6, ZSWIM8, ZZEF1
